Paper: PMC11271012
Gene lists read by software from the paper's tables and supplementary files (Rummagene). Names were converted to human gene symbols, whatever the organism studied; row order is not kept.

Column: 12935_2024_3440_MOESM1_ESM.docx-6-Target_gene
Genes (5): DHCR7, FDFT1, HMGCR, HMGCS1, LDLR

Column: 12935_2024_3440_MOESM1_ESM.docx-8-Gene_symbol
Genes (348): ABAT, ABHD17C, ABLIM3, ACADL, ACAT1, ACSL5, ACSM6, ADAM7, ADAM9, ADAMTS16, ADD2, ADIPOQ, AGTR2, ALDH1A1, AMER3, AMHR2, AMY1B, AMY2B, ANGPT2, ANGPTL1, ANKRD53, ANKRD62, ANPEP, AOX1, AP3B2, APLP1, APOBEC2, AQP1, ARHGAP42, ARHGDIG, ARL5C, ASPNAT, ASTN2, ATF3, ATOH8, ATP2A3, ATP4A, BACE1, BANF2, BEGAIN, BEX1, BEX5, BICD1, BNIP3, BRCA2, BRSK2, BTG2, C14orf180, C16orf89, C16orf96, C17orf107, C19orf33, C2CD4B, C5, CA4, CAMK2N1, CAMK2N2, CAPN5, CARD11, CASKIN1, CBFA2T3, CCDC110, CCDC141, CCDC69, CCKBR, CD300LG, CD36, CDC6, CDH23, CDT1, CECR2, CELF4, CERS4, CFAP20DC, CFAP54, CHRNE, CIT, CLDN23, CMTM1, CNTFR, CRAT, CSDC2, CTH, CXCL12, CYB5A, CYS1, DCAF4L1, DCT, DDC, DGKH, DHRS12, DIRAS3, DNAAF3, DNASE1L3, DPT, DTNA, DUSP1, ECE2, ECHDC3, ECI2, EFNB2, EGR1, ELAPOR1, EPHA8, EPHX1, EPHX2, ERC2, ERN1, ERO1B, ETV1, F8, FABP4, FAM107A, FAM110D, FAM217A, FANCB, FBXW12, FFAR1, FGF10, FGF12, FITM1, FKBP11, FLRT2, FLT3, FOSB, FOXP2, FOXP3, FOXQ1, FREM1, FSCN1, GALE, GAMT, GAS2, GCAT, GFI1, GNMT, GPR150, GREB1, GSG1, GSTM2, GUCA1C, H2BC21, HAAO, HBB, HFM1, HPCAL4, HROB, IAPP, IER5L, IGFN1, IGSF11, IL1RAP, IL4I1, INPP4B, IP6K3, ITGA3, JPT1, JUN, JUND, KCNJ11, KCNJ5, KCNJ8, KCNK10, KCNK3, KHK, KIF11, KIF1A, KIF26A, KIRREL2, KLB, KLF15, LCN10, LCN6, LGALS2, LIFR, LINGO4, LMNB1, LMO3, LRRC2, LY75, MAPK8IP1, MARCKSL1, MAT1A, MGLL, MKNK1, MND1, MRO, MSI1, MSL3B, MT1F, MT1G, MT1H, MT1M, MT1X, MTMR11, MTUS2, MYCL, MYH6, MYMX, MYOC, MYOF, MYRIP, MYT1L, NANOGP8, NDC80, NDP, NEXMIF, NGB, NIBAN1, NKX6-1, NMUR1, NOP53, NOS1, NPHS1, NR4A1, NRCAM, NRTN, NTRK2, NUCB2, NUPR1, OAS3, OGDHL, OR6M1, ORC1, P2RX1, PABPC4, PACSIN1, PAIP2B, PAK3, PARD6A, PBK, PCDHB10, PDCD4, PDK4, PEBP4, PEX5L, PEX6, PHYHD1, PKHD1L1, PLA2G4D, PLA2R1, PLAAT5, PLCE1, PLD5, PLEKHH3, PLIN4, PLS1, PLTP, PM20D1, POC1A, POMC, PPP1R1C, PPY, PRLHR, PRODH2, PRSS22, PTGER4, PTPRH, PTPRN2, RAB26, RAB39B, RADIL, RARRES2, RASIP1, REEP1, RGMA, RGN, RGS2, RIC3, RNASE1, RNF212, RPH3AL, RPL3, RXRG, RYR2, SAMD9, SARDH, SCAMP5, SCGN, SEC11C, SEMA6D, SFTPD, SGPP2, SIDT2, SIGLEC11, SKIDA1, SLC16A12, SLC1A2, SLC25A25, SLC25A34, SLC25A45, SLC39A14, SLC39A8, SLC43A1, SLC52A3, SLC7A4, SLC8A2, SLITRK1, SMIM10L2A, SNTG2, SORCS1, SPACA3, SPAG1, SPAG17, SPMIP5, SPRED3, SPSB4, SPX, SSR4, SYBU, SYP, SYPL2, SYT9, SYTL2, TBX4, TCEA3, TCEAL2, TECPR1, TENT5C, TEX11, TF, TGFB2, TM6SF2, TMED6, TMEM131L, TMEM132C, TMEM225, TMEM63C, TOX3, TPO, TPST2, TRARG1, TRHDE, TRIM46, TRIM73, TRIM74, TSPAN33, TSPAN7, TUBB4A, UCN2, UNC79, USP2, VDR, VIPR2, VWA5B2, XBP1, XKR4, ZWINT

Column: 12935_2024_3440_MOESM1_ESM.docx-8-Gene_symbol_1
Genes (406): ABCA12, ACTBL2, ADAM28, ADAMTS12, ADAMTS14, ADAMTSL5, ADGRF1, ADGRG7, AHNAK2, AK4, ALDH3B2, AMN, ANLN, ANO1, AOC1, AP1S3, APOL1, ASF1B, ASPM, ATG9B, AURKA, AURKB, B3GNT3, BAIAP2L2, BCAN, BCO1, BEAN1, BIRC5, BMAL2, BRIP1, BUB1, BUB1B, C5orf46, CA9, CABP4, CACNG8, CALB2, CAPN8, CCL20, CCNA2, CCNB1, CCNB2, CD109, CDC20, CDC25C, CDC45, CDCA2, CDCA3, CDCA5, CDCA8, CDH3, CDK1, CDKN2B, CDKN3, CEACAM1, CEACAM6, CELSR1, CEMIP, CENPA, CENPE, CENPF, CENPI, CENPK, CENPM, CENPU, CEP55, CHST6, CIP2A, CKAP2L, CKS2, CLIC3, CLRN3, CLSPN, COL11A1, COL17A1, COL22A1, COL7A1, CORO2A, CP, CPNE7, CRYBG2, CST4, CST6, CTHRC1, CTSV, CYP2C18, CYP2S1, DCSTAMP, DDIAS, DEPDC1, DEPDC1B, DIAPH3, DLEU7, DLGAP5, DMBX1, DNAH11, DNAH3, DTL, DUOXA1, E2F1, E2F7, E2F8, ECT2, EDAR, EDIL3, EFNA2, EFNA5, EGLN3, EME1, ENKUR, EPHX4, EPS8L1, EPS8L3, ERCC6L, ERFE, ESM1, ESPL1, ESPN, EVPL, EXO1, FAM111B, FANCD2, FERMT1, FIBCD1, FLRT3, FN1, FNDC11, FOXD2, FOXL1, FOXM1, FRMD5, FXYD3, GABRP, GALNT5, GCNT3, GDA, GINS1, GINS4, GJB2, GJB3, GJB4, GLI2, GPR35, GPR87, GPX2, GSDMC, GTSE1, H2AC11, H2AC13, H2BC11, H2BC5, H4C8, HAPLN1, HASPIN, HES2, HJURP, HK2, HMMR, HOPX, HOXA13, HOXB3, HOXB5, HOXB6, HOXB7, HOXC6, HPSE, HS3ST1, HSD17B6, HTR1D, IBSP, IGFBP3, IGFL2, IGSF9, IL23A, IL31RA, IL7, INHBA, IQANK1, IQGAP3, IRX5, ITGA2, ITGB4, ITGB6, KCNN4, KCP, KIF14, KIF15, KIF18A, KIF18B, KIF20A, KIF23, KIF24, KIF26B, KIF2C, KIF4A, KIFC1, KISS1, KLF5, KLK10, KLK6, KLK7, KNL1, KPNA7, KRT15, KRT16, KRT17, KRT19, KRT23, KRT7, KYNU, LAMB3, LAMC2, LCN2, LEF1, LEMD1, LGALS9C, LRP8, LYPD1, MAB21L4, MACC1, MAD2L1, MAL2, MBOAT2, MCM10, MDFI, MELK, MELTF, MET, MISP, MKI67, MLPH, MMP1, MMP10, MMP11, MMP13, MNMIP1, MROH6, MST1R, MTFR2, MUC13, MUC16, MUC4, MYB, NCAPG, NCAPH, NECTIN4, NEIL3, NEK2, NHS, NMU, NQO1, NRP2, NT5E, NTM, NUF2, NUSAP1, OAS1, OAS2, ORC6, OSBPL3, OXTR, PADI1, PADI3, PARPBP, PCDH7, PCLAF, PHEX, PHLDA2, PIF1, PIMREG, PITX1, PITX2, PKMYT1, PLAU, PLEK2, PLEKHN1, PLK1, PLK4, PMAIP1, PNCK, PNPLA3, POLQ, POSTN, PPEF1, PPFIA4, PROC, PRR11, PRR15, PSORS1C1, PTK6, PTPRR, PTTG1, RACGAP1, RAD51, RAD51AP1, RAET1L, RASAL1, RASSF10, RFLNA, RHBDL2, RIBC2, RIPPLY3, RNF183, RNF223, RRM2, RTKN2, RUMY1, RUMY4, RUNX1, RUNX2, S100A11, S100A6, S100P, SACK1B, SACK1D, SACK1E, SAPCD2, SCD, SCEL, SDCBP2, SDR16C5, SEMA7A, SERPINB5, SERTAD4, SFN, SGO1, SH3TC2, SHCBP1, SHH, SHISA2, SIGLEC12, SIGLEC15, SKA1, SKA3, SLC16A3, SLC17A9, SLC2A1, SLC4A11, SLC5A1, SLC6A6, SLFN13, SLPI, SMCO2, SMPX, SOX11, SPACA4, SPAG5, SPOCD1, STIL, STPG4, STRA6, STRIP2, STYK1, SULF1, SULF2, SULT2B1, SYT12, SYT8, TCN1, TEDC2, TFAP2A, TGFBI, TGM2, THBS2, TICRR, TMC5, TMC7, TMEM154, TMEM171, TMEM26, TMEM45B, TMPRSS4, TNFRSF11B, TNFRSF21, TNFSF11, TNFSF15, TNNI2, TNNT1, TNS4, TOP2A, TPRG1, TPX2, TRIM10, TRIM15, TRIM31, TRIM59, TRIP13, TROAP, TRPM8, TSPAN1, TTK, TUBB3, UBASH3B, UBE2C, UBE2T, VCAN, VWA3B, WDR62, WFDC2, WNT10A, WNT7B, XRCC2, ZG16B, ZIC2, ZIC5, ZNF860

Column: 12935_2024_3440_MOESM1_ESM.docx-9-Gene_symbol_1-250
Genes (149): ACACB, ACRBP, ADAM10, ADAM9, ADRB1, ALPG, ANKRD18B, ANLN, ANO1, ANXA2, ARHGAP23, ATP6V0A1, B4GALT5, BCL2L1, BIRC5, BMAL2, BRINP1, BRINP2, C14orf93, C19orf44, C6orf15, CARMIL3, CBX7, CCDC28B, CELF6, CHRNA10, CIRBP, CLMB, CLN3, COL9A2, COLQ, CORT, CTSV, CXXC4, CYP2C8, DCBLD2, DIPK1B, DMXL2, DUSP14, EFNB2, EML6, ENAM, F3, FAM186A, FAM228B, FAM25A, FFAR3, FKBP1A, GALT, GKAP1, GNAZ, GPN1, GSTM2, H1-5, HCRT, HERC1, HIGD2A, IL11RA, INSIG2, IQCN, ITGA3, ITGB5, JAG1, KARS1, KCTD19, KCTD4, KIAA0408, KIF23, KIF2C, KLHL41, KLK6, LDHA, LOC107984876, LRRC37B, LY6D, MAGEH1, MAN1C1, MANSC4, MCOLN1, MET, MMP28, MT2A, MTERF2, NAA50, NAB1, NAIP, NEURL4, NFE2L3, NKX3-1, NLRP1, NPIPA3, NPIPA5, NPIPA7, NSUN6, NT5E, NYAP1, PCP4, PERP, PHKA2, PIPOX, PLA2G4C, PLAAT3, PNO1, POU6F1, PRR22, PSMA2, PTGES, PTPRS, RADX, RAPGEF4, RFLNA, RFT1, RHD, RNF121, RRM2, RSAD1, S100A16, SACK1A, SAT2, SCAMP5, SERPINB5, SERPINE1, SHCBP1, SLC25A14, SLC25A35, SLC26A11, SLC9B1, SPRN, SPTBN2, SYNGR1, TBC1D2, TEAD4, TEX22, TMEM43, TMOD3, TSPOAP1, U2AF1L4, UTP25, VANGL1, WNK2, WNT7A, ZBED2, ZBTB48, ZFHX2, ZMAT1, ZNF18, ZNF467, ZNF488, ZNF775

Column: 12935_2024_3440_MOESM1_ESM.docx-9-Gene_symbol_251-500
Genes (146): A1CF, A2ML1, ACER1, AGAP6, AGBL3, AGFG2, AHI1, ALPP, ANO10, ANXA8, ARL4C, ARMC10, ASAP2, AXL, B4GALT1, BEX4, BZW1, CAMTA2, CCDC154, CCDC7, CCER2, CD274, CDH3, CDIP1, CDK2AP1, CELF4, CENPI, CENPL, CFAP65, CGB7, CHST12, CIP2A, CKS1B, CLEC4F, CNBP, COLGALT1, COMMD2, CRYBA4, CRYM, CTXND1, CYP2D6, DEPDC1, DKK1, DLGAP5, DSCAML1, DTL, DYNC1I1, EFR3B, EIF4EBP1, EIF6, EPHX4, ERCC6L, ETFDH, FERMT1, FSCN1, GFM1, GINS1, GMPS, GNG7, GTSE1, GUSB, HEBP1, HIPK2, HRH3, IFT88, IRAK2, KCNC3, KDM8, KIF15, KIF18A, KLK10, KLK9, KRT7, LEAP2, LRRC59, LRRD1, MAOB, MAP7D2, MBLAC1, MCM8, MDFI, MEST, MMRN1, MPZ, MRPL11, NDC1, NFASC, NLN, NRIP2, NSFL1C, OSGEP, PAH, PCDH1, PCSK2, PDZD4, PLCXD2, PNMA3, PNPLA7, PPIA, PPIAL4G, PPP1R1A, PPP1R3E, PRIMPOL, RAC1, RAD51, RND2, RPE, S100A10, SACK1H, SALL2, SAMD9, SEC14L2, SKIL, SMYD5, SOBP, SPDL1, SPTLC1, SUSD2, TECTA, TEKTIP1, TGM2, TGM4, TICRR, TMEM200B, TMEM205, TMEM41A, TOP2A, TPX2, TRIB2, TRIM16, TRIM52, TTC6, TYK2, UBXN2A, UBXN6, UNC119, WDR43, YBX3, YJU2B, YKT6, ZDHHC11B, ZDHHC3, ZGLP1, ZNF185, ZNF540, ZNF75D
